Paper: PMC7359123
Gene lists read by software from the paper's tables and supplementary files (Rummagene). Names were converted to human gene symbols, whatever the organism studied; row order is not kept.

Column: ACN3-7-1258-s001.xlsx-Sheet1-Unnamed_7
Caption: a panel targeting 524 cancer susceptibility genes including 93 hereditary cancer susceptibility genes (Table **S1**)  Table S1. The panel of 524 cancer susceptibility genes including 93 hereditary cancer susceptibility genes targeted in next generation sequencing (NGS) analysis in present study  Click here for additional data file
Genes (61): TAF1 TNFRSF14 TCF7L2 TAP2 TAP1 TET1 UPF1 SUZ12 TP63 TGFBR2 TGFBR1 ELOC TBX3 TOP1 YES1 STAT5A TOP2A WT1 TSC1 STAG2 TCF3 SUFU ZBTB2 ZNF217 STK40 SPRED1 TET2 U2AF1 XIAP TMPRSS2 STAT3 NSD2 TRAF7 ZNF703 TMEM127 TRAF2 STAT4 TSC2 STAT5B WHR1 TSHR CCN6 XRCC2 SRSF2 TP53 TP53BP1 STK11 YAP1 TNFAIP3 TEK VTCN1 VHL XPO1 SRC SPTA1 WWTR1 ZFHX3 SYK VEGFA TERT NSD3
